Paper: PMC6604360
Gene lists read by software from the paper's tables and supplementary files (Rummagene). Names were converted to human gene symbols, whatever the organism studied; row order is not kept.

Column: main.nxml--Genes_from_Positive_Correlation_Group
Caption: <0.05 in AML cells with elevated LGALS3 expression in the TCGA database (Fig. 6; **Table 3**)  Correlation of expression of LGALS3 network genes with LGALS3 in AML utilizing the RNASeq data in ref. [39]. The mRNA levels were measured by RNA Seq and the statistics used were q values derived from Benjamini-Hochberg procedure using CBioPortal software (described in refs. [40, 41])ATG7ITGALJMJD6MAPK1CCND3VASPPRKCALCKGenes from Negative Correlation GroupSSBP2ERGPPP2R2AKITMYCTRIM24PARP1NR4A1SMAD1Genes from CD74 networkCD74CD44
Genes (19): ATG7, CCND3, CD44, CD74, ERG, ITGAL, JMJD6, KIT, LCK, MAPK1, MYC, NR4A1, PARP1, PPP2R2A, PRKCA, SMAD1, SSBP2, TRIM24, VASP
